Paper: PMC10527015
Source: Rummagene, which extracts columns of genes from supplementary tables. Genes are given as human symbols even where the study used another organism, and not in the table's order.

Column: v319.xml-Table_2-Gene
Genes (12): CTNNB1, COL1A1, GAPDH, CDK1, MYC, EZH2, NKD1, FN1, CCND1, PITX2, WIF1, SNX9
